Gene lists read by software from the paper's tables and supplementary files (Rummagene). Names were converted to human gene symbols, whatever the organism studied; row order is not kept.

Genes (10): APC, BRCA2, CLIP1, FAT1, JAK3, NUP98, PCM1, RAD21, RANBP2, TCF7L2
Column: 41408_2020_293_MOESM4_ESM.xlsx-Sheet1-Unnamed_5
Caption: Table S2

Genes (6): ATM, BRCA2, COL7A1, RPS28, SMARCA2, SMO
Column: 41408_2020_293_MOESM5_ESM.xlsx-Sheet1-Unnamed_5
Caption: besides the t(3;7)(q25.1;q22.1) translocation and the tetrasomy 21 mosaicism (Supplementary Fig. S1 and Tables S1–**S3**)  Table S3

Paper: PMC7054393
